Gene lists read by software from the paper's tables and supplementary files (Rummagene). Names were converted to human gene symbols, whatever the organism studied; row order is not kept.

Genes (7): F3, ATP5PF, F5, F2, F8, F9, F7
Column: main.nxml--Family_ID
Caption: clinical symptoms, disease severity in patients ranged from Attenuated to Severe (Table S1 and **Table 1**)  Mutations in ARSB found in patients, through this study. Mutations, demographic particulars and parental consanguinity of patients are listed. Patients P6 & P7 belong to the same family (F6). Mutations shown in bold font are novel ones. Mutation in the second allele was not found in P1Nucleotide changeF1F2F3F5F6F7F8F9

Paper: PMC4750586
